Source: Rummagene, which extracts columns of genes from supplementary tables. Genes are given as human symbols even where the study used another organism, and not in the table's order.

Genes (324): C1QTNF1 PRKRA GLB1 DNASE2 ARMCX6 MAP2K1 TNFAIP6 SAV1 ECH1 DPP7 WNT5A ANTXR2 ESYT1 BAK1 JAKMIP2 ARAF YIF1A RRAGD CTDSPL OSBPL1A GHRL SNTB1 VAT1 PLA2G4E POMGNT1 TMEM38B NCLN MT1X CUX1 PCDHB11 TLN1 RMDN3 HECTD3 MRTFB EAF2 MT1B SLC16A6 FAM241A CYRIA MFNG MRPL37 MT1A RUNX3 FMNL2 MCOLN3 IL2RA ACKR3 TNFRSF8 RPUSD4 VCPIP1 CRLF2 GALK1 TBC1D2 ABCA1 LMBRD2 SLC39A11 ZHX3 SUCLG1 ETV3L DUSP16 CLN6 MT1M EMC7 ATPAF1 STAT4 TMEM223 SYNPO LILRA5 CCL19 SLC25A17 RRP1 ACAT1 ERGIC1 MYBL1 THBS1 SLC35D4 ALDH4A1 EXT2 CUTA PTPRF PDE4A YEATS2 TTC8 STPG1 TMEM150C LDHB GET3 SERPINB10 PDXK UNG KDSR EHF LONRF3 KDM2B CENPH OAZ2 MACF1 TCTN1 FDX2 CLEC17A NRG1 MET GGT5 SEC31A MCFD2 XYLT1 PEMT RPUSD3 MRPS18B PHLDB3 CD200 NRN1 ADH5 P2RX7 GBP5 VMO1 MBOAT1 BPHL TMT1A EXOSC7 AKR1C3 SGK1 HACD3 HERC3 SIPA1L3 MRPL32 CCDC68 CRTAP CALCRL SPECC1 LPCAT1 DPAGT1 PLPP3 CYP1B1 EPGN CES1 APLP1 ST3GAL6 EGLN1 MLLT6 TAF6 ZBTB45 FHIT EIF4EBP1 IRAK1 CDKL1 SEPTIN11 PCCB RPE SLC25A20 SEC22C COPRS PGAP3 MOGS TRIB3 PIGK MRPL22 MT1E LY6E NARS2 PHYH DNPEP HTR7 EPM2A QKI RPGR GNG2 FAM89A CAMKK2 TMEM147 EEFSEC ALG3 ETFDH UBXN8 SYTL3 SORL1 CRYBG1 CDK4 LPCAT3 PDCD6IP PON2 COX7A2L SLC22A5 IL1R2 TFRC TNFRSF9 SEMA4C PEBP1 ERLIN1 QTMAN GPR82 MYLIP IL10RA CTSD SLC25A5 NXT2 CRISPLD2 CCDC121 DGCR6L NCF2 FARSB CASP5 MIIP CCR4 VPS26B PLD2 RGS2 TRAF7 ELP3 NAXE UBE2L6 GNPDA1 TBX3 ALDOC SLC46A2 ZDHHC16 JMJD8 ZNF664 SLC4A8 PHAF1 OSGIN2 WDSUB1 ACAA2 PPARG MTHFD1 CD226 TMED3 ARLN EXOSC1 PTGS2 TCAF2 CX3CR1 S1PR1 PDK4 DIMT1 REL ZFAND1 S100A6 EREG TIFAB ZC4H2 SPNS1 DUSP4 FCGR2B RPS5 IMPA2 TSPO RRP9 RNH1 ALAS1 SCCPDH RAB42 MT4 RIBC1 G6PC3 EMP1 CORO1C ACADVL TRIM25 INPP5F STON2 BATF3 BRI3 S100B SORT1 HSD17B10 CPT1A ZMYND15 AREG CREM KREMEN1 FIBP MGST1 ALDH3A2 TMED9 RNF145 MT1F FOXO1 NUP210 ATP8B4 SGPL1 PRDX5 CREBL2 SMPDL3A ATP13A3 CMC4 GMPS SIPA1L1 APEH PRR16 FH PITPNC1 UQCRC1 ST14 TMEM161B NAGLU EBF1 ADAM15 UTRN SLCO4C1 ANKRD28 OXNAD1 NDRG2 MRRF MALT1 ACP5 NDUFB9 TMEM53 IQCK PLIN2 S100A12 WASHC5 TBCE DMAC1 LYSET CYC1 MEIKIN TSPAN7 SPIRE1 EFNA5 KLHL15 ANXA4 UTP4 IPMK
Column: jitc-12-8-s003.xlsx-S100A9_FPS_ZM1-S100A9-SYMBOL

Paper: PMC11409250
